Paper: PMC8026913
Gene lists read by software from the paper's tables and supplementary files (Rummagene). Names were converted to human gene symbols, whatever the organism studied; row order is not kept.

Column: main.nxml--Gene
Genes (5): ANKRD11 FGD1 FGF3 GPC3 INSR
